Paper: PMC5220622
Source: Rummagene, which extracts columns of genes from supplementary tables. Genes are given as human symbols even where the study used another organism, and not in the table's order.

Column: 12916_2016_770_MOESM2_ESM.xlsx-table_S2_Proteins-Unnamed_1
Genes (420): SERPINA1 C1S DOCK4 LILRA3 KIF20B XRN1 PTPRG ENPP1 PCOLCE PIEZO2 HABP2 MRPL45 ITIH3 FCGR3A PF4 MINPP1 ADRA1D CLASP2 SERPINC1 ENO1 A2M HOXD4 VASN DOCK10 TARBP2 FUCA1 FERMT3 FGG RIC3 PLG C1RL THBS4 IGFBP3 CORO1A NFE2 C8B RIMS1 BCHE GGH PSRC1 SLX4 GSTP1 SEC61B IL1RAP CDC25C ASPM CELSR1 RASA2 ABCA12 GOLGA2 WDR1 CLU HPR SELL QSOX1 B2M PLA2G7 EXOC1 HSPA5 DKC1 ABCC8 IGF2 OAF ALDOA CST3 FCRL5 APOH PROC CLEC3B ZGRF1 FGB CD14 S100A8 IGFALS A1CF ALCAM CA2 APOL1 C4BPB IQGAP1 SPTBN5 IGSF6 ZNF362 IQSEC2 CAP1 PROCR KIT FLG GAPDH JCHAIN CFHR5 TEKT2 FCGBP CTNNB1 FSD1L TPM4 GRM5 CFAP184 ZNF197 SERPINA4 THAP4 ATRN EFEMP1 APOM PON1 CP CATSPERT APOC2 AZGP1 COLEC11 NFKB2 KIF15 F10 ZNF169 C1QA LRRC8B A1BG TNRC6C NXF1 CDK7 HPX DLEC1 ACTN1 S100A4 CTBS OLFM1 APOC1 PLEKHA6 DISP1 LCAT TLN1 HRG MYH2 COL22A1 VPS13A ABCB9 ABCF1 TNXB SHBG HP MRPS34 LDHA CHL1 C8G IQCB1 CFH FLNA PLTP CNDP1 APOA4 AP5B1 PON3 FGA TCN1 LBP TNN VNN1 IFT140 SELENOP GIN1 VCL PPP1R13L DNAH12 SLC22A4 ACO1 GC CA1 SPTB LCP1 THBS1 NCAM1 IGFBP5 HES4 C7 FARP1 C1R CFHR2 INHBC F9 ARID4A TPI1 CAMP APOC3 ZFHX3 SAA2 KIF19 PRDX1 FRMPD1 C8A CSF1R ABI3BP CYP3A4 KNG1 TTR ANPEP VWF F2 APOA2 SERPINA3 AFM LGALS3BP CLIC1 RAB23 RPS6KA2 CFP ERN1 COL6A3 CD163 ILK SERPINF1 CPN2 APOF PGLYRP2 PZP ADA GPLD1 RNF20 ANKS6 CHD2 CETP ADAMTS13 IGFBP2 APOD LRG1 GP1BA ZBTB24 STK32B KMT2B C9 TTK NLRC5 LYZ F12 CRISP3 ITIH2 ORM1 PDZD2 PRDX2 ERAP1 CFHR1 CPN1 GAS2L2 CFB MMP2 PROZ PSMB6 GSN CKM SERPIND1 CRTAC1 F13A1 DUOX1 ORM2 CPAP CPB2 ICAM2 CFI SAA4 INSC SOD3 SERPINA7 CDH5 SPP2 F5 KMT2C ICAM1 BFSP2 CD5L PCYOX1 GPX3 ARHGAP15 MAN1A1 ATP11A CDHR2 AHSG NOTUM KANK2 SERPINA5 C5 MCAM PPCS DMD CNTLN AMBP APOB MGP PI16 PATJ PROS1 MPDZ PTPN13 MASP2 VCAM1 PRG4 N4BP2 SAA1 VTN TGFBI C6 DNAI7 ECM1 CLTC ZNF469 RELN GLIPR2 TJP2 DBH ITIH4 NUP210L FETUB MYZAP DSP TTN APMAP LAMP2 ZBTB9 C4BPA GPR108 ADIPOQ PTK6 APOA1 RECQL4 PPBP BLTP3B RYR2 LYVE1 FBLN1 BTD CRP TRIP12 ZBTB12 COL20A1 USP7 KIAA1217 MST1 C2 TBC1D2 ITIH1 TIMP1 CD44 LDHB C1QB SMCO1 CDC42BPA PDIA3 SERPING1 PFN1 PLS3 AFAP1 ZCCHC3 HERC3 MASP1 MBL2 FCN3 IGF1 PTGDS GNB5 CCDC121 AGT PEPD MOCS1 PRR14 SYCP1 LRIF1 SP9 ALB SERPINA10 TAGLN2 COL18A1 SERPINF2 KLKB1 APCS TMEM198 SLC27A6 CFHR4 DAPK1 SERPINA6 ICAM3 MKX PKM EXOC7 SACK1B APOE MORC2 S100A9 COMP LRIG3 CAMKK2 HBB YWHAZ C3 LUM CTSD MANBA NBEA C1QC NOP14 CDH13 TUBB1 IFT46 F7 APOC4 HGFAC ELP3 PLEK F11 CACNA1F FN1 NEBL ZNF92 RBP4 TIMCC DDX41 MSRB2 LPA TF BLOC1S4 ANKFY1 PARVB F13B
